Gene lists read by software from the paper's tables and supplementary files (Rummagene). Names were converted to human gene symbols, whatever the organism studied; row order is not kept.

Genes (2251): GRB14 RHOBTB2 CASQ2 RPGRIP1L DCLK1 GDI2 GCLM MEX3C CDA C3 ETS1 TNK2 FBP1 RIPK3 SFTPB ACAT1 HPD DHH UNC13A UROC1 DDX3X SGSH NFKBIL1 EDEM2 INPP5E PLA2G6 CYLD HDAC1 PHRF1 ERP44 SERINC3 AQP1 USP13 STIM2 NCOR1 MED14 CHAF1B TBP TSC22D1 MTCH2 SLC17A5 RPL3 PDLIM5 MUC7 LBP CDT1 CUL5 EIF2B5 DHFR EIF2A MED12 VTI1A BCL11A ABCD1 CPA2 XKR4 AAAS GALK1 ZMIZ1 ATP2C1 SLC30A1 FGFR2 RBCK1 SARDH RIGI CAPN3 PRKAG2 ARPC2 MRPL3 CCHCR1 IFT122 PSMD13 ACO1 MTARC2 SLC9A8 PSAT1 MKNK1 LCMT1 HIKESHI PMP22 CRYL1 EIF2AK4 B3GAT3 EDA ITGB1 IGFBP2 KDM6A CAV1 ATP2B3 FOXJ1 CDK5RAP2 PPP2CA NOP16 SOX3 GSS CCS SP1 SDCBP GPT HACD1 DNAAF3 RNF139 EGLN1 MYO9B NDUFAF4 ACADVL MAGT1 MYLIP PRKAA1 SYNGAP1 SRP68 ERN1 EIF4EBP1 GATA3 SLC25A13 TNFAIP1 RAB11FIP5 CTTNBP2 CD63 ATP1A2 MYL3 RACK1 RNF130 WNT5B NPRL2 KCTD7 SLC25A10 LMX1B TREH GTF3A EIF6 SFPQ COPS6 NAV3 PAXIP1 DIP2B FYCO1 EIF4A1 TACC3 GLS EIF4E SLC4A10 PIPOX SYNE1 SYT14 HPSE2 YY1 LAMP2 AKR1B1 PLCB1 COP1 ERCC5 PTEN CARM1 B3GLCT SLC25A37 BRWD3 TRAF6 HIF1A UPP2 IRAK1 DEGS1 EPHX2 PUF60 CSNK1D HOOK3 TMEM106B GTF2H1 MOCS2 RBM10 PCOLCE2 TIMM10 IFNAR1 CPT2 TRAPPC9 UVSSA EML4 PEX16 ARFGAP1 KARS1 CDK2AP2 MIER2 VAPB PTPRO PSMA2 AASS UFD1 NODAL ZFP36L2 ACAD9 SUPV3L1 FGFR1OP2 CISD2 ATG5 ADARB2 KYNU ALDOB URM1 KIF6 GPD2 MGMT CYP4V2 STAC POU2F2 RRAS2 NUP62 MVK MALT1 GLMN PTPN13 FADD MYO10 AMFR DUSP1 PHC1 SPECC1L MED4 ABHD5 SMARCA2 ABHD12 POLD3 NSUN2 PPOX PBLD APEX1 SFRP2 CRYAB USP48 TXNDC17 CELF2 SAR1B RHAG DCTN1 PSENEN JAK2 JAM3 AGXT2 PPP2R5A HGD PLP1 PTPN11 MYD88 PSEN1 RORA GLE1 YEATS4 MME CASK GAK ARG2 DLG1 FASTKD5 ACSL1 DCAF17 RPL13 AUTS2 ATF4 E2F1 PRSS8 NAGLU CADPS2 RRM2 SMAD4 MDH1 CDC6 LINGO1 GAMT LRTOMT ASPSCR1 HIP1 PKD2 ROCK1 GCK MYOCD CYP2C18 MRPS16 VPS45 PPARD MAF SLC39A13 TNNC1 B4GALT1 DDOST MEP1A BCR CTSA SMAD7 REXO1 MAP3K4 VANGL2 EIF2B3 ASPA TRA2A NDUFAF3 SLC12A5 SLC9A9 RFT1 RPS8 IFT80 RHPN2 NDUFV2 AIPL1 IQCB1 SRD5A3 UQCRFS1 TFE3 NDUFAF5 CHSY1 CLEC4E FAM161A CP CDK7 PEX13 SSR2 NBN RBFOX1 PDE4A HTT NRG1 PGLS DDC EI24 CNTN1 GOSR2 GMPR2 ATP5IF1 RFX3 VPS13A MAX SMPD3 CIZ1 ARHGEF6 KCNJ5 AP3B1 PIAS1 TTC39A ZEB1 FGD1 FLI1 SELPLG MAK HSPA5 NME2 DDX54 CSNK1A1 IP6K2 ECE1 SLC30A2 HGSNAT UTP4 SMS EIF2B2 COMP HERPUD1 ADK CYB5A GSTO2 CDKAL1 RFWD3 GPSM2 FAM13A MPI GIGYF2 AGXT RASSF2 ATXN2 IVD CNNM1 ANLN DNAJC10 KDM4C EMX2 BCL2L1 TSEN54 SUOX MRE11 MDH2 MBTPS1 PIGN CCR2 PRKAB1 ELAC2 PDCD10 TEP1 PA2G4 BNIP3 PIK3C2B NHP2 KCNA1 CMTR2 M6PR NEK8 UPB1 HNRNPR SPRED1 CCT2 WDR45 COX15 SNRPB TMED2 PRKG1 GCSH H1-0 RPL15 LEFTY2 PIGV TBL1X PRPF4 MYL9 SUFU MYO6 AIFM1 WRN HNF4A EZR DPP7 LPIN2 CHM LARGE1 ALDH1L1 SLC39A1 NMT2 DNAI2 FLRT3 FBXO7 COG1 FERMT2 REL DDAH1 ADA CD55 SOD1 CISH C1QBP TECTA ACTA1 GLUD1 TFG GJC2 SLC6A4 PRSS3 HEXB RNF170 CA12 RASA1 ARRB2 ARHGAP29 SIGMAR1 HBA2 RNF213 NSA2 TOR1A PIK3R2 ALG2 AP1S1 PAX3 UPF3B ALDH2 COLEC11 SPART CSK DBR1 PRKCD ZW10 ISCU STAMBP DPP6 UBA1 SLC7A9 DBI ELAPOR1 CUL4B MET RNF34 GLUL PHKA2 RANBP2 NAT2 SMN1 TPT1 BCAR3 RASSF8 HSPB1 PGM1 SVOP FHL2 RGS12 TES SORT1 FNDC3B TPO TRAPPC2 MAML3 FLNC VDAC2 CNGB3 DNAJB6 PPP6C ARNT CRPPA HADHA CDO1 CAMK4 SMC2 PARP1 ATN1 PLEKHG1 KDM2B RACGAP1 RAB33B CCDC40 HCFC1 KLF6 RHEB PLEKHA7 SUZ12 CYP3A43 SLC6A2 PAM SLC2A3 ZWILCH TNNT3 MTHFR NDUFV1 VKORC1 TARBP2 GET4 DYNC1H1 POMGNT1 SLC25A22 PIWIL1 ARHGAP4 MMAA FSD1 SCAP GSR ECHS1 APPL2 CDAN1 MYCBP FARP2 ASRGL1 CCDC50 NEURL1 EYA1 DMD SETDB1 TCP1 PEX1 PSMB4 TCF3 CFL2 SNRPD3 ANO10 CDYL ERCC4 WNT3 CDC73 NR2C1 POLR3B ATRX WASHC5 POLD1 EXT1 PIM1 COX4I2 SND1 YARS1 HMOX1 DCLRE1C PLXNA2 PRDX4 GYS1 RPTOR PDSS2 PSME4 ATR MCFD2 SORBS2 PASK ANK2 DYM SETD2 SRF MXD1 CASP3 NMNAT3 GOT1 FH CYP4F12 NDUFB9 TUFM ASNS MAP2K6 RHOA RPS21 PFKFB3 LRRC8A SLC7A5 CC2D1A CCND1 LIN28A PNP CRADD EIF3B CRKL DKC1 ARVCF DOCK8 AP2S1 PACRG RAB27A RASSF1 MLYCD RPL27A CYP11B1 ALDH18A1 MDM2 BIRC5 PDHB RPS17 PRICKLE1 SEC31A STMN1 SPHK1 PNPO ADAMTS1 VPS13D PEBP1 PTGER4 SKIC2 DDX1 KRIT1 ERAP1 SEMA6D PAWR PSIP1 FIS1 MEST FA2H ANKRD11 ARAF NCAM1 ATCAY ACOT2 EMSY MAD2L1 PCNT PSMD6 INTS13 MAPK8IP3 L2HGDH MED25 VAMP7 SLC12A2 HDAC8 SLC27A4 KCNJ2 CTSB PPFIBP1 CHEK2 OSTM1 HMGB1 CD36 CERS6 SFRP1 CAPZA1 RAN LIG1 XPNPEP2 GOLGA5 CLEC16A PARP2 NPHS1 TACO1 FTL RSU1 CTNS HDHD2 OSBPL6 TSPAN7 PIGM ALDH6A1 ABCB6 ORC4 BCKDHA SLC1A2 BBS4 POR EIF5A AAGAB ATP6V1B2 FCN3 GIN1 CDH1 ZIC2 SON PRPF3 SLC38A9 BAX HTR2A CDK5R1 TOP1 NUBPL RNASEH2C SLURP1 UCP1 SLC7A7 SPN HSPA9 KICS2 TTC21B D2HGDH DPP9 SUMO4 LTA4H TP63 PSMC3 GAPDH PXK P4HB WNT7A AMN CALM2 ATL1 SLC10A2 COX5B ASIC2 PSMB7 ABI3BP SMARCC1 IDH3A CHMP5 PARG NKX6-1 MPDU1 CBL HNRNPAB TBC1D24 DUSP6 HPGDS KCNK2 RNASEL TTC8 MCM6 OAT B9D2 SYMPK BTBD1 FABP1 TRIT1 RPA1 SLC25A20 C6 XPC CHMP4B HELQ SLC1A1 ENTPD6 EIF3H CTSL ANKS6 MRPS7 ZAP70 MTA2 EFHD1 CKM VIPAS39 PLPP1 NT5C3A STAT5A SREBF2 L3MBTL3 AGL CLCN5 VCP ID2 SMPD1 EIF2AK3 DPF3 TBC1D1 ITGA2B TNNI3 ATP5F1A CIC TAB1 CLIC4 POLR1C GREM1 PPP2R5C TNPO3 LPCAT2 CSRNP1 MRPL19 PTRH2 ABCA6 RPN2 PICALM MORN1 MATN3 GALE BPGM TRPV6 DRC1 SLC40A1 SCO2 CLDN14 TATDN1 MCEE CHIT1 SHMT1 KCNQ2 HUS1 BCAR1 CCNA1 PEX10 REEP1 TMCO1 MRPL13 PRKCZ PRKAR2B BRIP1 SULF1 DIAPH1 FLVCR2 PPARGC1A KHK BIN1 BCKDHB TXN2 TOX3 RANBP1 IFT140 FBN2 MED16 SIGLEC1 CANX TOP2A MIA3 PAX9 MMD2 EFTUD2 PRPF19 TRERF1 RAD50 PGK1 ALDH5A1 NOG PPP2R1A DESI2 TDO2 MKS1 LASP1 NOP53 GORAB ADGRL3 TNFAIP8 ALDH3A2 PTPRF IGF1R PKM ARL13B PIP5K1C FRMD4B GRK2 EIF2S1 DEPDC5 SHOC2 FAH CCT7 SLC25A38 ITPKC NCSTN MGME1 ENSA GNPTAB CHPT1 ROR2 SAP30L MEF2A CHST3 PMM2 SLK LRP5 RETSAT MTHFS PRKCH LPP TSC1 SELENON PARVA NDUFB8 PCYOX1 EFNA5 ABCG1 TFAM AARS1 FBXO32 SLC6A8 CDC50B AGPS CIBAR2 EHMT1 AUH GGT1 TSEN34 NDUFS8 DDX11 COQ9 CR1 AGA FLT1 ABCF1 LATS1 SLC6A5 CTSD PTPN22 UBE2C TSPAN18 SKP2 LCA5 GLRX5 TKT NPTX2 BANF1 EEF1B2 PAPSS2 MORF4L1 MACROD2 MBD3 RTEL1 TRMU SLC22A15 PDLIM4 DHDDS MPC1 GIPC3 PAH GRHPR PDCD6IP RNASEH2B CD40LG ELMO1 ADAM33 STX16 FSCN2 STXBP1 YARS2 RALY PPIB ERBB3 DNAL1 RAC2 NUP214 RPL6 PBX4 SRSF2 GBE1 UBE2H GK KCTD15 NAB2 ALG1 ADAMTS10 U2AF1 SLC29A1 MMACHC IRF4 MELTF XPO6 PSME3 SH3GL1 IDE MAPK9 MEIS1 TTK BSCL2 ANO5 KANK1 SPG21 DGCR8 FRAS1 KIF11 AXIN1 RPS6KB1 CTBP1 DCDC2 GRM1 CASR PCBD1 PRDX3 ZIC5 MPP7 ZFAND6 TRAP1 ALAS1 ODC1 PPM1E ELP1 NLRP1 ALPL VWA8 LETM1 PIBF1 FIG4 ATP10A NEGR1 DHCR7 NUDCD3 RUFY3 CPOX SCRIB PPP2R2C IMPDH1 FGFRL1 LMBR1 PCDH11Y NPHP3 DAPP1 CPNE3 FZD6 NEB BBOF1 TFAP2B AGRN SDHB FOXA2 RPL12 HDLBP HSD3B1 ARSB RASGRP3 NAXD BTBD9 NINJ1 GFM1 UBXN1 BPNT2 MKI67 PEX7 SLC39A6 SOD2 SLC35D1 CTNNB1 MAP2K7 POMT2 SCML2 HIBCH SELENOS BBS1 SOBP PREP CREB1 SMAD3 SLC24A3 HSP90AA1 DCTN4 REPS2 ALG11 CASP10 VPS33B PTPRK IQSEC2 TMEM67 CCT6B MFSD6 RBL2 SUCLA2 TMEM98 FOXP1 NPR3 VPS35 PQBP1 AMT MTAP ATPAF1 DDB1 IDS C1S PRKCSH CIRBP SYK AOAH SKIL DNAAF4 CD9 SPDL1 NOX4 IPO7 SHROOM4 UGDH PABPN1 RPL11 WDR35 PHLDB1 SLC6A18 KLHL5 CLCN2 PRKACB ACHE MIPOL1 CHMP2B GNPDA2 ELOVL6 MED28 NCF2 SMOX RPL5 LAMB1 SART3 FZD4 HADH AMMECR1 ITLN1 MYO1B SPOP THBS1 PLK1 MFN2 HMGCL RPS6KA3 PPT1 PMS2 PITPNM3 BOP1 UROS CTRB1 CHUK LAMC1 RAB39B RAB37 HAO1 CACNA2D2 MLH1 ENO3 RSPO4 TIMM8A ALG3 TYMS STXBP6 PCCA QDPR LRRC3B CAMK1G GPAM DUOXA2 ARFGAP2 SELENBP1 KLHDC8A CIMAP1B NRCAM SYNE2 PORCN ZNF683 PELI1 MTTP AMACR POLH PHB1 TUBA1B CBX1 GNAS MAP3K7 HERC3 PSD2 SLCO2A1 STX17 PEX5 STK11 PACS1 NDUFS3 GRK5 KIAA0319 RFC1 TMOD1 RAP2A FKBP2 GCLC USP2 LIMCH1 APOD NOTCH2 B3GNT2 ARID2 ABCD3 TXNRD1 HTRA1 PHYH NFE2L2 CAT CNPY2 TLR6 GIT1 EXT2 CSNK2B SUGCT HMMR NDST1 FBXW7 CAP1 ZDHHC15 PWWP2B SLC33A1 IRS1 H2AX NRF1 PAK3 NOP56 CEP57 GALC GAS7 AKAP7 TALDO1 RNASET2 AKT2 YPEL5 PKD1 DLL4 C19orf12 SOX8 CFP UACA HDAC9 ATPAF2 OXSR1 MRAS XRCC4 NEK4 DNAJC7 PNPLA6 RAB5A IDH2 SPTLC2 HNRNPK FABP3 NFKBIA POLR3A SNAP29 NSUN7 GNA13 EPS8 FUT6 AK2 WDR36 HMGCS2 RAB18 DAO CCDC63 IMPA1 FKTN NEK7 AVPR2 TPD52 FPGS KIF3A RPS7 GAR1 CEP41 NDUFS7 TSFM IPO11 ARHGDIB CD151 OTX2 PTPN1 CHKB RAD54L TPMT PTH1R HSPA8 HPS1 LEMD3 SLC6A6 COG8 IGBP1 GCH1 RXFP2 SLC7A8 MGAT2 MUC19 SIPA1L1 NNT PEX14 SMC1A ZMYM2 AS3MT UXS1 ERG BOLL DGKZ GCDH TAT DGKH CES3 ABCC5 MBD4 GLRX3 GBP1 ABCA7 TMEM127 RBMY1A1 RIOX2 PPIF CCN2 COQ8A AGAP1 RETREG1 THADA ATIC RBPJ NOM1 FLCN IL1R1 JUND IFT88 TJP2 OPTN APTX ELOVL4 HCCS DCAF7 EXOSC5 MANF SPAST FYN CCN1 USH1G ATP5PD CBFB F8 WDR46 CDK20 PPM1D MCPH1 FECH SLC3A1 MSH6 AFG3L2 IFI30 FMO2 SRD5A1 THAP3 MTF1 CRHBP TOPORS HSP90B1 H3-3B TAF9 ACVR2B PNKP ENPP2 LDLRAD3 TAF1 SLU7 MED17 MAGI1 ARCN1 GSTK1 MYLK IER3IP1 LDB3 RP9 GRPEL1 BLTP3A KMT2E UBE2I TMEM43 KPNA1 MYO5A FTSJ1 EFNB1 PLCL2 UBE2A RGS4 HNRNPA1 ASS1 SPINK1 VRK1 AGO2 CPLX2 PLIN2 DENND1B GBA1 ENPP5 TK1 PABPC1 EHHADH PSTPIP1 MSH2 IL17RA PSMD8 CUL3 HAX1 PCCB MYH9 CRB1 UBE2E1 KMT2C SC5D ALDH4A1 TNIP1 MED13L CCNB3 UROD FKBP15 SQSTM1 SLC52A3 GNPTG SERBP1 ADORA1 RPS4X OLFM1 ACY1 TNIK PCK2 HMGCR MS4A4A DAB1 SEPSECS TRIOBP TXN TFF2 TACR2 RGS17 CLTRN COL6A3 BAG1 CCNE1 RRM1 G6PD GSTT2 UBQLN2 PLA2G7 POP4 CPE ALDH16A1 CBS CDK1 BHMT ABCB7 TTBK2 YBX1 AK1 SAP30BP TRAK1 NDUFA13 AKT1 PLOD1 SIAE NBEAL2 MSRB3 MAPRE3 RAB7A PTGS2 SRSF10 HYLS1 PEX3 PIGL IARS2 NAA10 LCAT SPI1 PCYT1A CBR1 MAD1L1 ZBTB16 MAP2K5 TEAD1 ABCG2 CHEK1 DDX6 DIO2 PDK2 CEP290 FAAH ZC3H12C ASAH2 MEN1 NDUFAF2 MON1A AFF3 CD109 SLC19A2 MACO1 PALM2AKAP2 POLB BECN1 SUMF1 RPL18 MTHFD1 ERCC1 PHKG2 GLDC TGM2 DBT VPS54 MYO1E ALG8 SLC4A11 EFHC1 SAT1 HJV LMNA ETFA PLA2G4A DKK1 TDRD7 TMEM18 MMAB ASL LDHB DPP4 PDZK1 AHI1 MANBA PTK2 EIF5 FAM107A SMYD3 STARD8 MVP RFK COCH YAP1 CYB5R3 GSTZ1 LDAH TBCE GNG8 NDUFS4 PHGDH ATXN10 SARS2 FKBP5 OSBPL8 BCAT1 WDPCP TSC2 ERCC8 CNTNAP2 TMEM138 NPTN SLITRK5 UNG DEAF1 NDUFS2 PICK1 TPI1 PRTFDC1 ACTN2 VPS39 SLC36A2 SNX3 SH3PXD2B MGST1 SDHAF2 MIF SF3A3 ACOX1 CACNB2 MMADHC PCDH8 PRODH XPNPEP3 CYBB RAD51D NDRG1 MMP15 ALG12 SLC30A7 SNRNP200 NCK1 ACO2 IGF2BP2 GPX4 MNT TRIM24 GGCX KIF1B SLC25A15 CCM2 GNB1 SKIC3 CABLES1 IDH3B DTX2 PSMC3IP PFKM SLC20A1 RASL11A CHCHD3 SP5 STARD3 CTH HNF1A MBTPS2 PRPF6 SLC51A RALBP1 SIX1 UGCG HSPD1 NUCLEOLIN SLC15A2 PEPD RYK AURKA CKS2 INPP5A DNAAF2 WDR12 MAGOHB MIP NKX2-3 MIMS1 PDXK COL1A1 NHERF1 WDR81 LSG1 RCAN1 CRELD1 NR2F1 RPSA MYO1D PAX6 RPL10 DHTKD1 PSMA5 SCARB2 LIN7A LPGAT1 GNS EVL SLC39A14 PXN SCD FEZ2 LMBRD1 EXOSC3 ITCH SV2B TERT FGF20 USB1 MRPS11 ESRRB SDC4 SLC2A5 SNIP1 CTDP1 NBEA DPYD ERF GAA OPHN1 KCNAB2 TAOK1 QPCT TGFB2 CDK14 NME8 SPRY2 FAT1 ABCC1 DDX5 STRAP SUCLG2 MMUT RXRA DNAJC5 MUC3A USP9Y GSK3B GAS2 SSBP2 UQCRQ LRATD1 UMPS TMBIM4 LGALS9 ALG6 RIMS1 MAOB EN1 GALT MTOR CCDC91 SORD SLC25A19 FRK GNAI3 PYCR1 SDF2L1 PEX12 RBM28 SPTAN1 SLC20A2 BRCA1 CRTAP DIS3L2 XRCC2 POMP XYLT2 RARB CRISPLD2 KIF2A NAGA SMO EEF1A1 HSPH1 GINS2 RARS2 SLC25A4 HELLS CRBN PCM1 OGG1 RTN4 BMP4 FBLN1 HSPE1 GNA11 SERPINB3 PDRG1 PTBP1 BMP7 MAN2B1 LSM5 BICC1 RAD23B OXCT1 PTGES2 NPHP1 PPM1B RPL35A CLSTN2 PRPS1 MTSS1 SBF2 MPDZ PEX2 CDH5 RBM17 DNAJA1 COA5 MMP2 CS EAF2 EXOSC2 PRDX6 ATP1B2 SEC23A MTR RCBTB1 GPX3 IDH1 PLEKHA1 ITGA6 CYP1B1 RAB3GAP2 TMEM216 MOCS1 PLS3 ALDH7A1 UNC5C RRP9 GYG1 AHR CAMK2B UNC45B L3MBTL2 TECR PCSK5 COPS7A CCT5 EXO1 BABAM1 DYNC1LI2 ELAVL2 LSM1 ATP5F1E FIP1L1 HS3ST2 CCDC134 GAD1 SH2B3 CLTC ALAD LDLR AKAP13 FCER2 ATP2A2 ATP5PF EPB41L3 ARL6 SMC3 ITPA SLC35A1 GPD1L YIF1A ITPR3 RGR PUS1 RPS26 VCL LLGL1 OCRL SELENOW RGN GPR155 PEX19 HIGD2A ACLY CYP7B1 SLC35C1 NDUFS1 BAZ1B CHD4 ADAM17 WRAP53 UST NUCB2 PC STARD10 ERCC3 NKAPL TMED5 PARK7 ABAT IRF1 BCS1L SEC63 NUTF2 CEACAM1 TMEM126A RPS24 DLAT SCP2 CDS1 ISOC2 PDHX PDIA3 CPSF1 SIL1 DNAI1 OGDH ATP6AP2 DLG5 NR1H2 DTNBP1 ULK4 BTK HLCS WNT10A AP3S2 CAPZB IRAK4 CYBA SS18 SMAD9 MAT1A SLC31A1 MAP3K9 TMF1 PRKAR1A PRKCG RAB11A RP2 PBK CD69 ATP5F1B EPHB2 MLF1 DIPK2B KANSL1 CTNNA1 MAEA MAP2 PHKB MARK2 CAMKK1 LACTB ACAA2 VIM CACNA1A FANCI DYNC1I1 SLC46A1 OSGEP FANCM BACE1 RNASEH2A MLXIPL CDK5 RPS15 SMARCE1 CADM1 RAD9A PBRM1 ILK BAP1 GPHN KPNB1 EIF3A MAP2K1 PGD CA2 CLINT1 PDGFRB DPYS TCN1 RIBC2 SPARC HAVCR1 CYCS LBR RANBP10 HES5 PIK3CB ABCD4 ARL6IP1 ILF2 TPM2 AGBL4 NPM1 EHD3 WSCD1 TNRC6B RPS14 BCL9 EEF2 PPP3R1 BBS5 RSPH9 RPL31 TWF1 TARDBP CRIP1 PML MTNR1B SLCO3A1 SUCLG1 EPHX1 MYC PSMD3 DPM1 CPAP GCKR XIAP RPS28 CSAD CTSH ADSL IKZF2 MTMR14 SMARCAL1 MAPK1 FOXC1 BLVRB IGHMBP2 DAP TGFBR1 HACE1 COX10 DNMT3B CANT1 TNPO2 CUL2 CALU KMO COG7 GSN MFSD8 SRCAP STX6 CHD6 VHL MTUS1 GFPT1 PGRMC1 COG5 RAB23 F13A1 PALLD MID1 GNRHR ING3 ZDHHC13 CARD9 HOGA1 ORMDL3 OPA3 MAPK7 RAD51 GLO1 SYN1 DLD MASTL TENM2 HSD17B10 SBNO1 HYAL1 DHODH WWOX WDR1 LZTS1 FAN1 SAMHD1 MTRFR GRIA2 FOXRED1 NHEJ1 MAPK8IP1 SH3RF3 ESD IQGAP1 ADD1 ACP5 PCMT1 FURIN TIMP2 NTSR1 KHSRP FMR1 NDUFS6 ADAM10 MED23 SPTLC1 CCT3 MINPP1 MTMR2 SIVA1 PHACTR1 MRPS22 CHN2 CCNB1 CCNY EPHX3 PSPH AKT1S1 RPIA CORO1A ALG9 IMMP2L WDR62 HSD11B1 TLL1 UBE2N PROM1 CHD2 SNX5 HNRNPL ETFB FOXE1 GMPS MKRN3 PDPK1 XPA APRT UQCRC2 EIPR1 RAB3GAP1 POLE TMC6 SLC5A1 KDM1A ERCC2 DPAGT1 SPG7 BBS7 EHBP1 DCC GSTA4 EIF4G1 TCEA2 SYCP3 ARID4B CALD1 RGS1 MOGS ACTB BBS2 EIF2B4 PTPN5 GUCY1A2 DCK LIPA RGS2 CHIC2 NME7 SLC25A3 SLC67A1 NUP88 CERT1 NT5C2 COPS2 TLK1 MRPS6 HARS1 LIAS POLR1D TXNDC5 MCCC1 BRAP DNM2 IRX4 SULT2B1 CCNH TUBG1 KIF5A CYP26B1 SLC30A6 ERCC6 ACE USF1 SIRT1 NID1 ETHE1 PTPA NOP9 SNX18 HES1 PRDX1 PRKD2 IVNS1ABP CLEC4D UBE3A ATAD3A PYGM SAMD4A SYP ATG7 SNAP23 SERAC1 BRD1 OPA1 FGF23 HSD17B4 RPS6 IDUA PSMB5 NEDD4 SEMA3B DHCR24 NR1D2 TRAPPC10 PAFAH1B1 SH3KBP1 MAPK14 EZH2 TGFBR2 VAV3 TSEN2 BBS9 FANCL XRCC1 NPHP4 MTRR AGPAT2 ACADS LRMDA FKBP10 ETFDH CSNK2A1 HYCC1 TBCA DCXR FOXO3 ZMPSTE24 SDF4 SCO1 SLC8A3 DICER1 PRCC PLCB4 CHRM1 PXDN DARS2 CHAF1A ASAH1 PSMA6 ARHGEF9 ELMOD2 GNPAT PDE3B SORL1 GSTM1 AGPAT3 HDAC3 BCLAF1 PDE8B USP26 STS GPC5 MMP21 HADHB IGFBP5 LIG4 ACSF3 AHCY KEAP1 TSLIG1 NPC2 SOS1 ZC3HC1 RPS19 PDHA1 IMMT SDHC TRIM63 TRPM3 DAP3 MSX1 CEP152 RAB2A GPC4 NFU1 HMG20A STX1A CD209 LYSMD3 CHST14 NSD2 SMYD4 PLCD1 HRC CNBP PSMG1 ABT1 MRPL9 ADTRP RAB4B COL9A2 DNAJC3 TPK1 CDK6 NFKB1 GRN RAB1B SDHA COQ2 ALCAM XBP1 SHC1 MLLT10 SULT1E1 LRP8 UCHL1 TAGLN LEF1
Column: mmc4.xlsx-5_full-ORF-Human_Gene_Name
Caption: Supplementary material

Genes (317): TRADD PAH STX1A GMNN AGXT EPC1 RAB35 PCK1 GNRHR BBS2 ARRB1 ICOSLG ZIC2 MAFF WBP11 FAM107A STAT5A ODC1 ACTN2 CBFB RNF4 GNPDA1 PGD ELP2 HPGDS LBP NDRG1 PARP1 CNGB3 CYLD RAG1 TBP VPS33B ITGB1 FGGY KIAA0319 ABI1 ANP32E HNF4A LRP4 GHRHR SEC62 FEZ1 SYCP3 PCDH12 SPG21 CDK1 RXFP2 TSHR PPP2R1B COX5B HADHB SPRED1 MSMO1 TESC DBH C3 KIF2A CDKN1C HCRTR1 ARRB2 CTTN B3GALT6 TAT HFE VLDLR ITGB7 SEC23A EXT1 ACTA1 NFX1 C1S ASPA GRB10 JAK2 HNRNPA2B1 STAT5B CYBA ALDH3A1 CHD8 BBS5 SMPD1 SRF ATP5PD PIK3CB SFRP2 POLDIP3 PAFAH1B1 ATG13 FBN2 EPHB2 KARS1 GNAT1 GRWD1 RCL1 MOB1B CSDE1 ACHE TACC2 DNM1 RECQL4 ACO2 TBC1D9 MBD4 DUSP4 GNB1 NFASC PIGN GLS HDAC1 AGPS HEXB C11orf58 CRX G6PD RERE RXRA ALPL TSFM SCO1 GNS GJB6 DLG4 SH3KBP1 MYL3 PHKB HACD1 ALG5 PSAT1 H2AC6 LSM6 PPA2 PDIA4 HPS1 NOL10 POLR3H ETS2 CPOX UBA1 MERTK DYM HDAC2 AIFM3 UROS NT5C3A PPP2CB HIF1AN DKC1 PLK1 RPL4 IDUA UBXN1 CA2 ACP5 PMP22 GRB14 FSHR XRCC6 HLCS NOG CEBPZ LRPAP1 CUBN GCC2 NCSTN DLG1 SOX8 ARID4B DCT FYN KISS1R RPA2 FBXL2 PEX16 CBL ZBTB16 GNAI3 EPB41L2 POM121 CASK HTRA1 KCNQ1 TNFSF11 ATP5ME NDUFS4 DLD MGAT2 GGCX IHH GNAI2 SNRNP70 XIAP PPP2R1A COL9A2 TRIP13 UBAP2L ALG12 NFE2L1 LTA4H ELMOD2 CHKB MED29 ABI2 IFNGR1 GRN ADAR MTMR6 ADCY9 MPI CRYAB AGL GALK1 SH3GLB1 KRIT1 PAK3 NEBL PHAF1 SAP30 CIB1 LYZ PEX5 HPD SHMT2 PEX2 ACADVL RASA2 TP53BP2 RDX AVPR2 BANF1 CDC42BPA BSCL2 RAD51 PRKCA SLC40A1 EZR DNAJC5 MFN2 EDA BCL7A PADI4 POLH PCK2 ATRNL1 TOR1A PHYH SMAD3 BCR MINPP1 DGKZ OPA1 TYK2 FTH1 CRB1 CHM HNRNPH3 MKS1 CDIPT GPR84 AFDN UBE2B CYP11B1 ABCD1 KYNU EPB41 FTL SQSTM1 PPP1R12A KANK2 CREB1 PEX1 BRCA1 MINK1 UBQLN1 GPC5 BHMT PAX3 PEBP1 SAMHD1 ACTN1 PSMC3 FLNC ENDOG ACVR2A GABPB1 IMPDH1 FKRP SUCLA2 ETFA GATA3 EGFR PMVK RGR OLFM3 CCNB1 NCAM2 TENT5A PAX6 ADORA1 NAAA EEF1A1 WBP2 BBS7 AP1M1 TRIP10 PDCD6IP SLC35E1 TIMM8A ATP7B CAPN3 MPDU1 NUB1 P4HB MRPL34 USH1G DCK SPART
Column: mmc3.xlsx-3_complex_filtered-Human_gene
Caption: Supplementary material

Genes (317): LSM6 DNM1 FBXL2 CDC42BPA DCT EPB41L2 RPL4 WBP2 PHAF1 DBH CEBPZ CNGB3 NFE2L1 HTRA1 FYN G6PD NOG TRADD DCK AGXT GNRHR BHMT TNFSF11 ALG5 ABI1 ZIC2 MTMR6 BSCL2 UBQLN1 MAFF GCC2 HDAC1 CREB1 EPC1 PPP2CB TSHR ACTN2 ENDOG DNAJC5 BBS2 ELMOD2 BBS7 TESC RXFP2 GGCX PEX16 OPA1 HNF4A BCR ALG12 SEC62 JAK2 SAMHD1 PIGN TIMM8A AIFM3 GNPDA1 XIAP AGPS TBC1D9 GNAI2 CYP11B1 ETS2 COL9A2 ODC1 ADCY9 LTA4H ATRNL1 PDCD6IP FGGY CCNB1 CIB1 PPP1R12A DLG1 SFRP2 DYM FTL ATG13 MLLT6 PEX2 PIK3CB B3GALT6 ACHE HCRTR1 CHD8 NFX1 RNF4 DUSP4 KARS1 NDRG1 POLH RGR C3 SLC35E1 CA2 ACVR2A PEX1 STAT5A CDIPT MERTK NDUFS4 ELP2 KIF2A PARP1 KISS1R UBXN1 GRWD1 VLDLR PEBP1 UBA1 AFDN ACTN1 ALPL STAT5B SEC23A MOB1B NUB1 GJB6 GRB10 USH1G LYZ UBAP2L EGFR CHM MINK1 CRYAB NCSTN HIF1AN SPRED1 C11orf58 RASA2 TBP PCK1 STX1A NEBL CBFB IFNGR1 ASPA PPP2R1B SH3KBP1 GNB1 SMPD1 SRF EPHB2 NFASC HPS1 KCNQ1 TYK2 MSMO1 ICOSLG SQSTM1 MYL3 NT5C3A CRB1 ALDH3A1 TRIP13 SPG21 SMAD3 CYBA HDAC2 GNS CDKN1C LRPAP1 ANP32E PGD EZR TRIP10 CAPN3 MINPP1 POLDIP3 ETFA GPR84 ATP7B LRP4 UBE2B GHRHR HLCS BCL7A PSAT1 EXT1 CSDE1 PPP2R1A SCO1 WBP11 SNRNP70 IMPDH1 ACP5 PADI4 SUCLA2 XRCC6 FEZ1 HADHB NAAA EPB41 DGKZ GMNN VPS33B NOL10 POLR3H AGL CPOX SPART H2AC6 POM121 GALK1 SLC40A1 AP1M1 ACADVL FTH1 CBL TAT CYLD ITGB7 KANK2 ACO2 MFN2 CASK PAK3 TSFM HNRNPA2B1 CHKB MED29 RAB35 CTTN GRN PAX3 RCL1 SH3GLB1 COX5B GABPB1 OLFM3 RPA2 ACTA1 ITGB1 C1S BRCA1 ADORA1 EDA ZBTB16 HPD CUBN PHKB FAM107A FKRP PMVK NCAM2 KYNU MKS1 DLD FBN2 PCK2 PCDH12 TACC2 BANF1 SHMT2 PMP22 RECQL4 EEF1A1 DLG4 PPA2 PDIA4 RAD51 CRX GRB14 UROS SYCP3 ABI2 RXRA ADAR HNRNPH3 PLK1 ATP5PD TOR1A RERE ARRB2 PAFAH1B1 GNAI3 PHYH HACD1 MPDU1 PEX5 SOX8 MBD4 ABCD1 GLS KRIT1 KIAA0319 AVPR2 MPI TENT5A RAG1 TP53BP2 HEXB MRPL34 IDUA ARRB1 PRKCA IHH DKC1 FSHR GPC5 BBS5 GATA3 ARID4B MGAT2 LBP PSMC3 P4HB GNAT1 PAX6 RDX FLNC HFE PAH SAP30 HNF1B ATP5ME
Column: mmc3.xlsx-3_complex_filtered-Human_Gene_Name
Caption: Supplementary material

Genes (282): CSDE1 PIK3CB TESC KARS1 TSFM GNAI2 HPGDS CNGB3 KIAA0319 GGCX ARRB1 GNS MAFF CRB1 PHKB SLC40A1 DCT PPP2R1B PDCD6IP PEX16 KANK2 MOB1B MFN2 MBD4 ABI1 PARP1 DYM HPS1 TOR1A DLD GNAT1 CDC42BPA C11orf58 ANP32E EPC1 HPD NFE2L1 SEC23A PGD ETS2 FSHR NT5C3A AGPS C1S ARRB2 TAT PAK3 ABCD1 IDUA SPART CIB1 DUSP4 ABI2 RECQL4 CRX PRKCA PSMC3 DLG4 ACO2 TP53BP2 CASK COL9A2 ITGB1 PPP2R1A FBXL2 GALK1 ELMOD2 DBH C3 ALPL PPA2 RASA2 PAX3 MPI MINK1 TBP SHMT2 LRPAP1 TNFSF11 STAT5A ODC1 TIMM8A VLDLR CRYAB TENT5A RERE MKS1 KIF2A ENDOG IMPDH1 ATRNL1 CDK1 FBN2 GATA3 ICOSLG DKC1 CTTN G6PD FTL TACC2 GRB10 ATP7B AGXT KCNQ1 DNM1 GPC5 VPS33B COX5B HTRA1 H2AC6 CBL UBAP2L PMVK SRF PAH ACTA1 HNRNPA2B1 ACP5 GRN FKRP ACTN2 OLFM3 AVPR2 MPDU1 ACTN1 SFRP2 ALG12 NCAM2 GJB6 SEC62 SYCP3 BANF1 FLNC IFNGR1 FGGY USH1G WBP2 SQSTM1 PEBP1 NDUFS4 GRWD1 HFE GMNN CDIPT ACADVL KRIT1 KISS1R UROS SAMHD1 PMP22 RDX MTMR6 HDAC1 ALDH3A1 JAK2 TRIP13 EPHB2 PHAF1 PHYH EZR FAM107A CHD8 BRCA1 ACVR2A B3GALT6 SPG21 RAB35 ATP5PD CEBPZ AGL PCK1 NUB1 DGKZ PPP1R12A ALG5 KYNU RAD51 NDRG1 PLK1 OPA1 DLG1 HEXB UBXN1 MINPP1 SLC35E1 EXT1 MRPL34 ELP2 RCL1 PSAT1 ASPA SH3GLB1 WBP11 TRIP10 PPP2CB CYP11B1 ATG13 SUCLA2 TYK2 HNRNPH3 LRP4 PIGN GNRHR CYLD PAX6 GLS GPR84 PAFAH1B1 CHM MYL3 RPL4 MSMO1 UBQLN1 TRADD CDKN1C POM121 NOG DCK CUBN HNF4A BCL7A GNPDA1 NEBL DNAJC5 SNRNP70 SH3KBP1 RGR PCK2 PCDH12 P4HB EPB41L2 POLH NCSTN UBA1 STX1A HLCS BBS2 UBE2B ACHE MGAT2 AFDN NFASC CA2 SOX8 ADAR AP1M1 GCC2 FEZ1 CYBA CHKB ATP5ME CAPN3 HADHB TBC1D9 LTA4H NAAA HIF1AN RPA2 SCO1 ETFA IHH HCRTR1 XRCC6 EPB41 LSM6 PDIA4 RAG1 ZIC2 MED29 NOL10 CBFB EDA BHMT TSHR BSCL2 EEF1A1 POLDIP3 NFX1 XIAP CCNB1 POLR3H EGFR
Column: mmc3.xlsx-4_disease_filtered-Human_gene
Caption: Supplementary material

Genes (282): TENT5A CNGB3 NCSTN ACTN1 CUBN NFE2L1 CRX NFX1 IDUA PAX6 PIGN POLDIP3 MRPL34 ENDOG ABI1 EEF1A1 KISS1R SFRP2 LRPAP1 KARS1 DNAJC5 BHMT SHMT2 HPS1 TESC B3GALT6 UBE2B ATP5PD DYM UBQLN1 PAK3 ELP2 PARP1 DLG1 PAX3 CBFB GRN ODC1 ABI2 VLDLR RPA2 CRYAB MFN2 PPP2R1A PDCD6IP NOG CSDE1 MPDU1 SEC62 TNFSF11 MKS1 LTA4H GJB6 SNRNP70 NUB1 IHH FAM107A CYP11B1 GPR84 NDRG1 HNF4A UBAP2L FBXL2 PIK3CB CAPN3 NOL10 MBD4 ACTA1 SAMHD1 NEBL UBA1 COL9A2 POLR3H TACC2 ALG12 ZIC2 SQSTM1 ASPA DKC1 CTTN KIAA0319 CHD8 HFE DNM1 H2AC6 AP1M1 POM121 SH3KBP1 EDA HDAC1 UROS GCC2 SYCP3 NT5C3A COX5B CIB1 FBN2 GRB10 DUSP4 EPC1 PHKB AGPS RPL4 WBP11 MED29 PSAT1 NCAM2 OLFM3 USH1G TSHR HCRTR1 RAG1 PMP22 AGL PEBP1 PDIA4 ARRB1 STAT5A CYLD ACVR2A DGKZ KCNQ1 PAH FSHR RCL1 DBH POLH HPD BSCL2 ALPL OPA1 KIF2A PEX16 ALDH3A1 SRF BCL7A HNRNPA2B1 NFASC ITGB1 TAT BRCA1 LRP4 EZR IFNGR1 ICOSLG C1S RGR PAFAH1B1 ADAR TSFM CCNB1 PCK1 PPP2R1B CDKN1C PSMC3 MOB1B CRB1 ACADVL GNS SCO1 SEC23A PPP2CB HEXB STX1A PPA2 RECQL4 SH3GLB1 CA2 TBC1D9 LSM6 XRCC6 DLD CDIPT DLG4 PCDH12 C3 PLK1 PHAF1 MTMR6 ACHE KYNU SPART EXT1 PMVK CHM G6PD ANP32E EPB41L2 PCK2 GALK1 PGD ALG5 EPB41 GATA3 DCK ACTN2 GNRHR MPI GPC5 ATG13 HNRNPH3 AFDN TP53BP2 TRIP13 FLNC ARRB2 CASK TIMM8A FKRP HLCS IMPDH1 GRWD1 MYL3 ACO2 CHKB SPG21 EPHB2 TRADD FGGY GMNN SUCLA2 TBP MSMO1 SLC40A1 ACP5 PPP1R12A UBXN1 RERE BBS2 MAFF JAK2 SLC35E1 C11orf58 HTRA1 GNAT1 GNAI2 P4HB HIF1AN MLLT6 GLS EGFR NDUFS4 FEZ1 KANK2 TOR1A ELMOD2 CYBA PRKCA PHYH ABCD1 MINK1 GGCX AVPR2 RAD51 CDC42BPA HNF1B XIAP DCT VPS33B MGAT2 GNPDA1 ETFA MINPP1 ATP5ME ATRNL1 TRIP10 ETS2 HADHB WBP2 SOX8 RASA2 CEBPZ CBL NAAA KRIT1 RAB35 ATP7B TYK2 AGXT BANF1 RDX FTL
Column: mmc3.xlsx-4_disease_filtered-Human_Gene_Name
Caption: Supplementary material

Paper: PMC4528069 (part 3 of 5)
